Paper: PMC6934601
Source: Rummagene, which extracts columns of genes from supplementary tables. Genes are given as human symbols even where the study used another organism, and not in the table's order.

Column: 41598_2019_Article_56670.nxml--Gene
Caption: To discover genes that limit JeKo-**1**  Genes with an average enrichment of 2 sgRNAs ≥ 2-fold over Day 0 Reference, p < 0.05 by two-tailed T-testSPN (CD43)CD52GLIS3GSTK1KSR2ZP3ATP8B1PROX1NR4A1MCL1ATP8B2A20HLA-DPA1B4GALNT1B3GNT4
Genes (14): ATP8B1, ATP8B2, B3GNT4, B4GALNT1, CD52, GLIS3, GSTK1, HLA-DPA1, KSR2, MCL1, NR4A1, PROX1, TNFAIP3, ZP3
